Source: Rummagene, which extracts columns of genes from supplementary tables. Genes are given as human symbols even where the study used another organism, and not in the table's order.

Genes (34): ABCA1, ACSS2, AR, ASXL2, BMAL1, CASP1, CCNC, CEBPA, CEBPB, CREB1, CREM, CTNNB1, DLX1, EBF1, EIF6, ESR2, FGF21, FOXC2, HMG20A, INSR, KLF15, LHX1, MLXIPL, NCOA2, NKX2-1, PPARG, QKI, RNF181, RPTOR, SCAP, SMAD3, SMARCAL1, SOX2, SREBF1
Column: jitc-13-6-s003.xlsx-Table_S2-Supplementary_Table_2_Activation_of_37_pathways_associated_with_non-T_cell-inflamed_HCC_across_TCGA_ICGC_CPTAC_and_etiologies_BMI_groups_in_TCGA_cohort

Genes (207): ABCC9, ABCG2, ACADS, ACOT9, ACRV1, ADAM19, ADIG, AP1S3, APOA2, APOC3, APOE, ARFGAP3, ATG2A, ATP2A3, B4GALT5, BACC1, BCL11A, BCL2L14, BECN2, BEND4, BLK, BLOC1S6, BPHL, C10orf88, C1QA, C1QB, C1QC, C4orf50, CA7, CALD1, CCK, CCR5, CD300LB, CEACAM5, CLEC4D, CNTNAP4, CREB3L4, CSF3R, CTAGE4, CYB5R1, CYP1B1, DAB2, DAPP1, DCAF12L2, DHFR2, DNPH1, DNTTIP2, DOT1L, DUSP23, EAF1, EDN3, EHD1, EML2, EMP2, EPS8, ETV6, ETV7, FAM107B, FAM162B, FAM181B, FBP2, FCGRT, FCRL4, FOLR2, FXYD6, GARIN1A, GATM, GCH1, GGTLC2, GJD4, GK, GNG8, GPBP1, GPR3, GPR34, GRM4, GUCY1A2, GYPC, HACD3, HADH, HCAR2, HCN4, HHATL, HIC1, HIGD1B, HOMER3, HTR1E, IDO1, IFI30, IGDCC3, IGF1, IL31RA, IL7, INHBA, INPP5F, IRF4, ITM2B, JAK3, KCNK9, KCNN4, KCNV1, KRT20, LILRB5, LRRK2, MACROD1, MAF, MCOLN2, MECP2, MEF2D, MPST, MS4A15, MS4A4A, MS4A7, MTERF3, MTNR1B, MUL1, MXD4, MYH1, MYH8, NBPF19, NCKAP5, NLRP4, NOS1, NPFFR1, NPIPB8, NRIP3, OBP2A, OR1D2, OR51M1, PACSIN1, PAEP, PAX7, PCK2, PDGFC, PHEX, PLD3, PLS3, PLSCR1, POLB, POU5F2, PPA1, PPDPFL, PPIAL4H, PRDM2, PRELID3A, PSMB10, PSTPIP2, PTH, PTPN2, QPCT, RELT, RGS5, RHEX, S100A12, S100A8, SCARA5, SCEL, SEL1L2, SELENOP, SEMA7A, SERPINB1, SESN1, SFT2D3, SLC22A14, SLC2A6, SLC40A1, SLC7A11, SLITRK1, SMN1, SMPD3, SMPDL3B, SNX20, SOHLH2, SPATA13, SPIB, SPTSSB, STMN1, SULF2, TAS2R4, TET2, TFAP2D, TLE3, TMEM132D, TMEM270, TMEM42, TMEM8B, TMEM95, TMPRSS15, TMTC2, TNFAIP6, TNFRSF9, TNFSF14, TNIP3, TPM1, TRIM47, TTC19, UPK3A, URAD, VASH2, WARS1, WLS, ZC3HAV1, ZFAT, ZNF599, ZNG1B, ZNRF1, ZSCAN26
Column: jitc-13-6-s007.xlsx-Table_S6-Supplementary_Table_6_Ddifferentially_expressed_protein-coding_genes_in_macrophages_from_low-_versus_high-T_cell-infiltrated_single-cell_RNAseq_HCCs

Genes (113): ACAT2, ADM2, AKAP12, AOC3, ARHGEF2, ASNS, BHLHE40, C4A, C4BPA, C5AR1, C8B, CA9, CALR, CAMSAP3, CCL20, CD74, CEBPB, CFB, CFI, CHCHD10, CHST15, CP, CREBBP, CTH, CYP51A1, DAGLB, DBI, DDIT3, DKK1, DLK1, DNAJB9, ERN1, FABP1, FADS1, FADS2, FGB, FGL1, FST, G6PC1, GARS1, GDF15, GM2A, GOT1, GPX2, HMGCR, HMOX1, HP, HPR, IFITM3, IFRD1, IGFBP1, IL1R1, INHBE, IPO9, JAG1, JMY, KDM6B, LRRC8A, MAP1B, MAT1A, MATN3, METTL2B, MMP2, MPZ, MSMO1, MT-ATP6, MT-ATP8, MTHFD2, MVD, N4BP1, NAT9, NUP98, ODAM, OSMR, PC, PCSK9, PHGDH, PLA2G2A, PLXDC2, PTDSS2, RPS27L, SCD, SCNN1A, SERPINA3, SERPINA7, SERPING1, SERTAD2, SFI1, SH2B3, SLC2A1, SLC33A1, SLC3A2, SLC6A14, SLC7A11, SLCO4C1, SPRY4, SQLE, SREBF1, STAM, STK17B, TAP2, TCIM, TET3, TMC6, TMEM135, TMEM45B, TMEM97, TRIB3, TTBK2, VLDLR, VPS13A, WARS1, ZNF414
Column: jitc-13-6-s008.xlsx-Table_S7-Unnamed_1

Paper: PMC12314812
